Source: Rummagene, which extracts columns of genes from supplementary tables. Genes are given as human symbols even where the study used another organism, and not in the table's order.

Genes (6): IL1B, IL6, IL7, THNSL2, TNFRSF11B, TNFSF11
Column: v1.xml-Table_1-Abbreviation

Paper: PMC3286635
